Paper: PMC11977093
Source: Rummagene, which extracts columns of genes from supplementary tables. Genes are given as human symbols even where the study used another organism, and not in the table's order.

Column: 13205_2025_4273_MOESM9_ESM.xlsx-The_segmental_duplicates-Unnamed_8
Genes (9): C9 C5 SEMA4D TWF1 C3 C4A C6 C2 C7

Column: 13205_2025_4273_MOESM10_ESM.xls-B_napus-B_oleracea-Unnamed_5
Genes (7): C3 C4A C7 C2 C9 C5 C6
